Gene lists read by software from the paper's tables and supplementary files (Rummagene). Names were converted to human gene symbols, whatever the organism studied; row order is not kept.

Genes (292): AAK1, ABL1, ABL2, ACVR1, ACVR1B, ACVR2A, ACVR2B, ACVRL1, AKT1, AKT2, AKT3, ALK, ANKK1, AURKA, AURKB, AURKC, AXL, BLK, BMP2K, BMPR1A, BMPR1B, BMPR2, BMX, BRAF, BRSK1, BRSK2, BTK, CAMK1, CAMK1D, CAMK1G, CAMK2A, CAMK2B, CAMK2G, CAMKK2, CDC42BPA, CDC42BPB, CDC42BPG, CDK11A, CDK11B, CDK14, CDK15, CDK16, CDK17, CDK18, CDK2, CDK3, CDK5, CDK7, CDK8, CDK9, CDKL2, CDKL3, CDKL5, CHEK1, CHEK2, CHUK, CILK1, CIT, CLK1, CLK2, CLK3, CLK4, COQ8A, COQ8B, CSF1R, CSK, CSNK1A1L, CSNK1D, CSNK1E, CSNK1G3, CSNK2A1, CSNK2A2, DAPK1, DAPK2, DAPK3, DCLK1, DCLK2, DCLK3, DDR1, DDR2, DMPK, DYRK1A, DYRK1B, DYRK2, EGFR, EIF2AK2, EPHA1, EPHA2, EPHA3, EPHA4, EPHA5, EPHA6, EPHA7, EPHA8, EPHB1, EPHB2, EPHB3, EPHB4, EPHB6, ERBB2, ERBB3, ERBB4, ERN1, FER, FES, FGFR1, FGFR2, FGFR3, FGFR4, FGR, FLT3, FLT4, FRK, FYN, GAK, GRK1, GRK4, GRK7, GSK3A, GSK3B, HCK, HIPK1, HIPK2, HIPK3, HIPK4, HUNK, IGF1R, IKBKB, IKBKE, INSR, INSRR, IRAK1, IRAK3, ITK, KIT, LATS1, LATS2, LCK, LIMK1, LIMK2, LTK, LYN, MAK, MAP3K1, MAP3K10, MAP3K11, MAP3K15, MAP3K19, MAP3K20, MAP3K3, MAP3K4, MAP3K9, MAP4K2, MAP4K4, MAP4K5, MAPK10, MAPK15, MAPK7, MAPK8, MAPKAPK2, MAPKAPK5, MARK1, MARK2, MARK3, MARK4, MAST1, MATK, MELK, MERTK, MET, MINK1, MKNK1, MKNK2, MST1, MST1R, MUSK, MYLK, MYLK2, MYLK4, MYO3A, MYO3B, NEK1, NEK2, NEK5, NEK6, NEK7, NEK9, NIM1K, NLK, NTRK1, NTRK2, NTRK3, NUAK1, NUAK2, OSR1, PAK1, PAK2, PAK3, PAK4, PAK5, PAK6, PDPK1, PHKG1, PHKG2, PI4KB, PIK3C2B, PIK3C2G, PIK3CA, PIK3CB, PIK3CD, PIK3CG, PIM1, PIM2, PIM3, PIP4K2B, PIP5K1A, PKMYT1, PKN1, PKN2, PLK1, PLK2, PLK3, PLK4, PRKX, PTK2, PTK2B, PTK6, RAF1, RET, RIOK1, RIOK2, RIOK3, RIPK1, RIPK2, RIPK4, ROCK1, ROCK2, ROS1, SBK1, SIK1, SIK2, SIK3, SLC12A7, SLK, SRC, SRMS, SRPK1, SRPK2, SRPK3, STK10, STK11, STK16, STK17A, STK17B, STK24, STK25, STK26, STK3, STK32B, STK32C, STK33, STK35, STK36, STK38L, STK39, SYK, TAOK1, TAOK2, TAOK3, TBK1, TEC, TEK, TESK1, TGFBR1, TGFBR2, TIE1, TLK1, TLK2, TNIK, TNK1, TNK2, TNNI3K, TSSK1B, TTK, TXK, TYRO3, ULK1, ULK2, ULK3, WEE1, WEE2, ZAP70
Column: mmc1.xlsx-Table_S4-Unnamed_3

Genes (19): AAK1, CDK16, CDK9, CDKL2, CDKL3, CDKL5, CILK1, CLK1, CLK2, CLK4, DYRK1A, DYRK1B, GSK3A, HIPK1, HIPK2, HIPK4, MAK, MAPK15, TAOK1
Column: mmc1.xlsx-Table_S4-Unnamed_11

Paper: PMC10831310
